Paper: PMC2759519
Source: Rummagene, which extracts columns of genes from supplementary tables. Genes are given as human symbols even where the study used another organism, and not in the table's order.

Column: pone.0007485.s007.xls-Table_S5-GENE
Caption: (**Table S5**)  Structure-based multiple alignment of kinase sequences.(0.04 MB XLS)  Click here for additional data file
Genes (82): FLT3, CAMK2D, CSNK1G2, GRK6, MAPK13, EPHA2, PLK1, CAMK2G, RET, AURKA, MAPK6, INSR, PAK6, SRC, CDK5, MAP2K7, SYK, SLK, CDK6, ZAP70, LCK, MAP2K1, NEK2, ERBB4, MAP2K2, DAPK1, CHEK1, GSK3B, CSNK1G1, KIT, PTK2, MET, CSNK2A1, CLK1, DAPK3, FGFR1, CDK2, BTK, MERTK, PIM1, PRKAA2, CSK, ITK, TTK, CAMK1G, CSF1R, MKNK2, DAPK2, PIM2, DMPK, KDR, MAPK1, STK24, TGFBR1, BRAF, CAMK1D, STK10, MAPK8, PRKCI, CLK3, ROCK1, TIE1, STK16, MAPKAPK2, MAP3K5, IRAK4, PAK1, CDK7, TNK2, ABL1, EPHA3, FES, EPHA7, STK4, ACVR2B, EGFR, VRK3, PRKCQ, EPHA5, WEE1, MAP3K7, FYN

Column: pone.0007485.s003.xls-Table_S1-Kinase
Caption: **Table S1**  Structurally conserved cancer mutation hotspots in the protein kinase genes.(0.03 MB XLS)  Click here for additional data file
Genes (36): STK32A, MYLK4, FGFR1, ROR2, FGFR4, CDKL2, MAST2, PINK1, MAPK8, JAK3, STK32B, CILK1, LYN, RIPK1, KIT, STK26, MET, MAP3K7, MYLK3, AURKC, HCK, FYN, DAPK3, EGFR, STK38L, BMP2K, BRAF, NEK11, INSRR, STK11, FLT4, MAP3K10, FLT3, BMPR1B, JAK2, MAP2K4
